Paper: PMC11284037
Gene lists read by software from the paper's tables and supplementary files (Rummagene). Names were converted to human gene symbols, whatever the organism studied; row order is not kept.

Column: Table1.DOCX-0-Gene
Genes (9): MMP9, GSTP1, WNT1, SOX2, TERT, VEGFA, NANOG, NOTCH1, ABCG2
